Paper: PMC8261059
Gene lists read by software from the paper's tables and supplementary files (Rummagene). Names were converted to human gene symbols, whatever the organism studied; row order is not kept.

Column: Table_2.xlsx-Sheet1-Gene_Symbol
Caption: factor (SF) gene list was collected from the SpliceAid 2 (http://193.206.120.249/splicing_tissue.html) and displayed in **Supplementary Table 2**  SF list  Click here for additional data file
Genes (67): CELF1 CELF2 DAZAP1 ELAVL1 ELAVL2 ELAVL3 ELAVL4 ESRP1 ESRP2 FMR1 FUS HNRNPA0 HNRNPA1 HNRNPA2B1 HNRNPA3 HNRNPC HNRNPD HNRNPDL HNRNPF HNRNPH1 HNRNPH2 HNRNPH3 HNRNPK HNRNPL HNRNPLL HNRNPM HNRNPU KHDRBS1 KHDRBS2 KHDRBS3 KHSRP MBNL1 NOVA1 NOVA2 PCBP1 PCBP2 PTBP1 PTBP2 QKI RBFOX1 RBFOX2 RBM25 RBM4 RBM5 RBMX SF1 SF3B1 SFPQ SRRM1 SRSF1 SRSF10 SRSF11 SRSF2 SRSF3 SRSF4 SRSF5 SRSF6 SRSF7 SRSF9 SYNCRIP TARDBP TIA1 TIAL1 TRA2A TRA2B YBX1 ZRANB2

Column: fonc-11-561457.nxml--Gene_symbol
Caption: in the five prediction models are integrated to establish the final prediction model ( **Table 2**)  Multivariate Cox analysis of prognostic alternative splicing predicting overall survivalAAADATESME
Genes (41): APH1B ATG13 C12orf57 C19orf44 CCDC74A CCDC90B CREB1 CSTF3 DRC11 DTNB FAM185A FOXRED1 GALNTL6 HMGA1 KANK2 MAP4 MASTL MORF4L2 MRPL22 MUTYH NVL PCGF3 PLCB2 POLM PRICKLE4 PUS1 RBCK1 RBMS2 RNF170 RPLP0 SP140 SPTBN4 SRSF5 SULF2 TMEM134 TMEM161B TPM2 TSR1 USP36 USP38 ZBTB45
